Source: Rummagene, which extracts columns of genes from supplementary tables. Genes are given as human symbols even where the study used another organism, and not in the table's order.

Genes (5): C2, C3, C4A, C5, C6
Column: sensors-24-00461.nxml-Table_A2-Experimental_Conditions

Genes (10): ATP5PF, F10, F11, F12, F2, F3, F5, F7, F8, F9
Column: sensors-24-00461.nxml-Table_3-Label

Paper: PMC11154326
